Paper: PMC8905560
Source: Rummagene, which extracts columns of genes from supplementary tables. Genes are given as human symbols even where the study used another organism, and not in the table's order.

Column: 40560_2022_602_MOESM1_ESM.docx-1-Protein
Caption: All analyses were performed using R. Statistical methods are detailed in the Additional file **1**  Additional file 1. Additional methods, figures and tables
Genes (25): CCL8, IL6, LIF, IFNG, CCL20, KITLG, OSM, TNFSF14, TNFRSF11B, VEGFA, CCL4, CD40, CXCL11, HGF, CCL23, TGFA, CXCL10, TNFSF10, CCL3, TNFRSF9, CXCL8, IL17A, CCL11, CCL13, TNF

Column: 40560_2022_602_MOESM1_ESM.docx-2-Protein
Caption: All analyses were performed using R. Statistical methods are detailed in the Additional file **1**  Additional file 1. Additional methods, figures and tables
Genes (30): LIFR, CX3CL1, CXCL8, IL10, LIF, VEGFA, CCL11, IL17C, AXIN1, CCL7, SLAMF1, CXCL5, HGF, CDCP1, CCL3, IL17A, CCL2, CCL23, IL6, CCL20, IL10RB, CD274, MMP10, CD40, CCL19, TNFRSF11B, TNFRSF9, TNF, CST5, TGFA

Column: 40560_2022_602_MOESM1_ESM.docx-3-Protein
Caption: All analyses were performed using R. Statistical methods are detailed in the Additional file **1**  Additional file 1. Additional methods, figures and tables
Genes (17): CCL3, CCL7, CCL20, S100A12, CXCL8, TGFA, LIF, CCL23, VEGFA, CCL19, KITLG, TNFRSF11B, IL10, CD40, HGF, IL6, IL17C
